Paper: PMC3528260
Gene lists read by software from the paper's tables and supplementary files (Rummagene). Names were converted to human gene symbols, whatever the organism studied; row order is not kept.

Column: toxins-04-01517.pdf-1-Unnamed_0
Genes (21): CCL24 CSF2 CXCL8 GADD45B GNLY H4C14 H4C2 H4C6 H4C8 IDO1 IL1B IL9 LYZ MMP9 OSM PPP1R15A SLC11A1 SPP1 TAC1 TM4SF19 TYROBP

Column: toxins-04-01517.pdf-2-Unnamed_0
Genes (7): CXCL8 FOS FOSB GNLY H2AC6 OR8H2 TNFSF4

Column: toxins-04-01517.nxml--Symbol
Caption: LIMMA algorithm. Genes with an adjusted p value of <0.03 were considered differentially expressed. **Table 2**  Differentially expressed genes of VT1A treated PBMCs vs. control PBMCs. Only genes with adjusted p value of less than 0.1 are listed. Fold change represents expression level difference between VT1A treated samples vs. control no VT samples. Positive values indicate an increase and negative values indicate a decreaseHIST1H4BHIST1H4HSPP1HIST1H4FINDOCSF2LYZGADD45BCCL24IL9TM4SF19IL8SLC11A1IL1BMMP9HIST2H4ATAC1PPP1R15ATYROBPGNLYOSMHIST1H2ACOR8H2FOSTNFSF4FOSBHIST1H2BF
Genes (21): CCL24 CSF2 CXCL8 FOS FOSB GADD45B GNLY IDO1 IL1B IL9 LYZ MMP9 OR8H2 OSM PPP1R15A SLC11A1 SPP1 TAC1 TM4SF19 TNFSF4 TYROBP
